Paper: PMC6141666
Gene lists read by software from the paper's tables and supplementary files (Rummagene). Names were converted to human gene symbols, whatever the organism studied; row order is not kept.

Column: fgene-09-00363.nxml--Gene
Caption: vs. HC comparison, 9 SNPs were identified, with 2 associated with risk in the MS**4**  Allele frequency comparison between Asthma group vs. Healthy controlMS4A2TBXAS1FANCCCYSLTR2PTGER3
Genes (5): CYSLTR2, FANCC, MS4A2, PTGER3, TBXAS1
